Source: Rummagene, which extracts columns of genes from supplementary tables. Genes are given as human symbols even where the study used another organism, and not in the table's order.

Genes (418): ABCA8 ABCG2 ABCG5 ABI3BP ACAN ACKR2 ACSL6 ADAM12 ADAMTS12 ADAMTSL3 ADCY5 ADGRL3 ADH1B ADHFE1 ADRB2 AGTR1 ALKAL1 ALPI AMH AMPD1 ANGPTL1 ANGPTL7 ANK2 ANO5 ANOS1 ANXA2 APLN APOBEC3A AQP8 ARHGAP20 ASGR1 ASPA ASPG ATG9B ATP1A2 ATP1B2 B3GALT1 B4GALNT2 BCHE BEND5 BEST2 BEST4 BEX1 BFSP1 BLACAT1 BMP3 BMP5 BRINP3 C11orf86 C16orf89 C1QTNF7 C2CD4A C6orf15 C7 C8orf88 CA1 CA4 CA7 CA9 CADM3 CADPS CASQ2 CCBE1 CCDC152 CCDC78 CCL14 CCL23 CCN5 CCNP CD177 CD22 CDH3 CDKN2A CEL CELSR3 CEMIP CENPP CFAP157 CGREF1 CHAD CHGA CHGB CHL1 CHODL CHRM2 CILP CIMIP2C CLCA4 CLDN1 CLDN2 CLDN8 CMA1 CNR1 CNTFR CNTN1 CNTN3 CNTN4 COL10A1 COL11A1 COL7A1 COMP CORO2B CP CPNE7 CR2 CREB3L3 CST1 CST2 CTSG CWH43 CXCL5 CYP27B1 CYP2B6 CYP3A4 CYSRT1 DCLK1 DDN DIRAS1 DKK4 DNASE1L3 DPEP1 DSG3 DUSP26 ECRG4 EFHC2 EGFL6 ENHO ENTPD3 ENTREP1 EPHA7 EPHX4 EPOP ERICH2 ESM1 ETV4 EVA1A EVX1 EYA2 FABP4 FABP6 FAM107A FAM163B FANCB FAP FCER2 FCRLA FGFBP2 FJX1 FOLR1 FOXC1 FOXQ1 FUT1 FXYD1 GABRD GAP43 GBA3 GCG GCNT2 GCNT4 GDPD2 GFRA1 GFRA2 GFRA3 GJB4 GJB5 GJC1 GLP2R GNAO1 GNG13 GNG8 GOLGA7B GPM6A GPR15 GREM2 GRHL1 GRHL3 GRIK5 GRIN2D GSTM5 GUCA2B HAGHL HAND1 HAND2 HAPLN1 HOMER1 HPGDS HPSE2 HS6ST2 HSD3B2 HSPB3 HTR1D HTR4 IL11 IL1A IL23A INA INHBA INSL5 KCNH8 KCNIP4 KCNN3 KIF26B KIF5A KISS1 KLHL35 KLHL42 KLK10 KLK11 KLK6 KLK7 KRT17 KRT23 KRT24 KRT6B KRT7 KRT80 LAMA1 LARGE2 LDB3 LEMD1 LGALS9C LHFPL7 LIFR LILRB5 LMO3 LOC102724971 LRP8 LRRC36 LRRN2 LY6G6C LY6G6D LYNX1 LYVE1 MADCAM1 MAL MAMDC2 MAPK15 MASP1 MDFI MEP1B METTL24 MEX3A MMP10 MMP3 MMP7 MMRN1 MORN5 MPP2 MS4A12 MSX1 MSX2 MTBP MYOC MYOCD MYOM1 NACAD NANOS3 NAP1L2 NCAM1 NEFL NEGR1 NKD1 NKD2 NOTUM NPSR1 NPTX1 NPY NR1H4 NSG2 NUGGC NXPH4 OGN OLR1 OMD OSR1 OTOP2 P2RY12 PALM3 PCOLCE2 PCP4L1 PDE2A PDE6A PDE7B PDZD4 PDZRN4 PI16 PIANP PIRT PIWIL1 PKP1 PLAG1 PLEKHN1 PLIN1 PLIN4 PLP1 PLPP4 PNCK POPDC1 POU5F1B PPBP PPP1R1A PRIMA1 PRKG2 PRPH PRR36 PRSS33 PTGDR PTGDR2 PTH1R PYGM PYY RAD54B RAET1L REEP2 RERGL RGS9 RHEX RNF112 RNF150 RNF183 RNFT2 RSPO2 RUNDC3B S100A2 SAXO5 SCARA5 SCG3 SCGN SCN7A SCN9A SCNN1B SCNN1G SCUBE1 SEC14L2 SFRP1 SFRP5 SFTA2 SGCA SH2D6 SH2D7 SHISA2 SHISAL1 SIGLEC8 SIM2 SLC13A3 SLC17A4 SLC25A34 SLC30A10 SLC35D3 SLC4A11 SLC4A4 SLC51A SLC52A1 SLC6A14 SLC6A19 SLC7A11 SLCO1B3 SMKR1 SP5 SPIB SPINK2 SPRR1A SST SSTR5 STC2 STMN2 STRA6 STRIP2 STUM SULT1A2 SULT1C2 SYK TCEAL2 TCL1A TCN1 TEX11 TFR2 TINCR TLX1 TM6SF2 TMEM100 TMEM236 TMEM255A TMEM35A TMEM59L TMEM72 TMEM74B TMEM82 TMIGD1 TMOD1 TMPRSS13 TNFRSF13B TNFSF9 TNNT1 TNXB TPH1 TRIM29 TRPM6 TRPV3 TTLL6 TUBB4A UCN UGT1A10 UGT1A8 ULBP2 ULBP3 UNC5C UNC93A USP11 USP2 VEGFD VWA2 WDR72 WNT2 WNT3 WSCD1 ZG16 ZIC2
Column: DataSheet1.xls-Figure1A-TCGA-COAD

Genes (20): ABCG5 ANXA2 C11orf86 CA4 CD22 CLDN1 CNTN3 DNASE1L3 DSG3 HAPLN1 IL1A OSR1 PLAG1 PTGDR RAB13 SYK TPM3 TTLL6 USP11 ZG16
Column: DataSheet1.xls-Figure1B-Gene

Genes (28): ANXA2 APLN CA9 CDH3 COL11A1 COMP CST1 CXCL5 DPEP1 ESM1 ETV4 FAP FOXQ1 IL11 INHBA KLK7 MMP13 MMP3 MMP7 MSX2 PITX2 RAB13 REG1A REG3A S100A2 SYK THBS2 USP11
Column: DataSheet1.xls-Figure1C-IL1A

Genes (660): AAR2 ABCB10 ABCG4 ABCG5 ABHD13 ABLIM3 ACAN ACCSL ACIN1 ACVR2A ADAD1 ADAM18 ADAM29 ADGRL4 AHNAK AIM2 AKT3 ALDH1L2 ALOXE3 ANKK1 ANKS1B ANPEP ANXA8 APOLD1 ARAP2 ARHGEF6 ARID4A ARID4B ARMC5 ARRDC5 ASAP2 ASB17 ASTN1 ASTN2 ATF6 ATF7IP ATP4A ATP6V0D2 ATP7B ATP8A2 ATRIP ATRNL1 ATXN2 ATXN3L B2M B3GALNT2 BBX BCAN BCORL1 BEND2 BICC1 BLNK C1orf141 C4orf50 C6orf58 CABS1 CACNA1B CACNA1E CAGE1 CAMSAP2 CAPG CARMIL1 CASP1 CASP2 CATSPER4 CCDC102B CCDC57 CCDC74A CCKBR CCPG1 CD36 CD5L CD86 CDH10 CDH23 CDHR1 CDHR3 CDKN1B CEP128 CFAP251 CFAP54 CFAP74 CFH CHD1L CHD8 CHIC1 CHIT1 CHRM5 CHRND CHST2 CIART CKAP5 CLCN1 CMTM5 CNTNAP2 CNTNAP4 CNTRL COL11A1 COL12A1 COL17A1 COL19A1 COL3A1 COL5A2 COL6A6 COL7A1 COL9A1 CPA6 CPSF6 CPXM2 CRB1 CREB3L2 CRY1 CSMD2 CTNNA1 CTSB CYP19A1 CYP4V2 DCAF6 DCHS2 DCLRE1A DDHD2 DHX57 DISP1 DLGAP1 DLGAP2 DNAH10 DNAH11 DNAH3 DNAH5 DNAH7 DNAH8 DNAJC21 DNAJC27 DNAJC5G DOCK2 DOCK4 DOT1L DSCAML1 DSEL DSP DUSP16 DYNC2H1 DYRK3 EFCAB11 EFHC1 EFS EGR4 EID1 EIF2D EIF4E1B ELMO1 EML1 EPHB1 ERO1A ETV7 EXOC2 EXTL3 EYS F11 F13A1 F2 FAM131B FAM47C FANCE FAT1 FAT3 FBN2 FBXL13 FBXW5 FCGBP FER1L6 FGF12 FHL1 FHOD3 FIBCD1 FIGNL1 FLG FMO3 FN1 FNDC3A FOXD4L5 FOXM1 FOXO4 FOXP1 FSCB FURIN FZD10 FZD4 GABRB1 GABRG1 GALNT14 GARIN4 GAS2 GATA2 GDA GDF7 GDPD4 GFRAL GK2 GLI1 GLIPR2 GOLGA1 GON4L GPATCH2L GPI GPR141 GREM2 GRHL1 GRIA2 GRIN2D GRIN3A GTPBP1 H1-2 H2AC13 H2AC20 H3C2 HACD1 HADHB HCLS1 HCN1 HDAC9 HDGFL1 HGF HLX HNRNPUL1 HOXA6 HOXB3 HPCAL4 HRG HRNR HSD3B2 HTRA4 HUWE1 HYAL2 IBSP IFITM3 IFNA13 IGLL1 IGSF8 IL25 IL7R INPP4B INPP5F INSC IPO13 IQGAP2 IRS1 ITGA4 ITGA6 ITIH5 ITPR2 IVNS1ABP JAG2 JAKMIP2 KAT6A KCNA6 KCNH3 KCNH7 KCNJ3 KCNK16 KCNK3 KCNN2 KCNQ3 KCNS3 KCNT1 KCTD16 KDM3A KEAP1 KIAA0319 KIAA1755 KIF4A KIF5B KIRREL3 KLF11 KNOP1 KRABD3 KRAS KRT2 KRT6C KRT83 KRTAP4-5 KRTAP5-8 L3MBTL3 LAMA2 LAMB4 LAMC3 LARP1 LDB2 LDHC LEFTY1 LEPR LGI2 LILRB1 LONRF3 LRATD2 LRIT1 LRP5 LRRC8C LRRCC1 LRRK2 LRRN4 LRRTM1 LTF LY75 LYAR LYSMD2 LYST MAB21L1 MACF1 MAGEA12 MAGEA6 MAGEL2 MAGI2 MAML3 MAN2A1 MAP1B MAPDA MARCHF1 MAST3 MAT2A MATR3 MC2R MCL1 MDN1 METTL1 METTL18 MFAP1 MGAM MIA2 MIS18BP1 MKRN3 MLC1 MMP26 MRC1 MRC2 MRGPRX4 MROH2B MSH4 MTNR1A MUC17 MUC5B MXRA5 MYBPC1 MYCBP2 MYLK MYO1B MYT1L NALCN NARS1 NAV3 NBEA NBPF10 NCKAP5 NCOA2 NCOR1 NDN NEB NEBL NECTIN1 NF1 NOS1AP NPAP1 NPC1 NPL NRCAM NRSN1 NRXN2 NSDHL NVL OAS3 OBSCN OR10A3 OR10G2 OR10S1 OR11L1 OR13C8 OR1A2 OR1J1 OR1K1 OR1S1 OR2AG2 OR2B11 OR2B3 OR2B6 OR2H2 OR2J3 OR2L13 OR2M4 OR2M7 OR4A15 OR4A5 OR4E2 OR4Q3 OR51A2 OR51I1 OR51Q1 OR51S1 OR5AR1 OR5J2 OR6C68 OR8B12 OR8H2 OR8I2 OR8U3 OSGEPL1 OTOF OTUD4 OTUD7A OXCT1 PAPPA2 PARD3 PAX2 PAX6 PAX9 PCDH10 PCDH12 PCDH15 PCDH17 PCDH7 PCDHB11 PCDHB12 PCDHB15 PCDHB4 PCDHB6 PCDHB8 PCDHGA9 PCNX2 PCYOX1 PDCL PDE1C PDGFRB PEX14 PGM5 PHIP PI15 PKNOX2 PLAT PLEKHG4B PLEKHO1 PLXNA4 PLXNB1 PLXNB2 POLE POLR2A POMT1 PPRC1 PRDM2 PRKAA2 PRKACB PRKACG PRKCB PRKDC PRMT6 PROS1 PRR23E PRRC2C PRSS1 PSD PTCHD1 PTCHD4 PTGER4 PTK2B PTN PTPRB PTPRF PTPRT PTPRZ1 RAB15 RAG2 RBM25 RBM33 RDH16 RESF1 REST REV3L RFPL2 RHEB RIF1 RIPK3 RNASE11 RNASE2 RNF17 ROBO1 ROR2 ROS1 RPL10L RPL6 RPS6KC1 RSF1 RSL24D1 RTN1 RTN3 RTP2 RXRG RYR2 RYR3 SALL4 SAMSN1 SARDH SARS1 SARS2 SCAND3 SCML4 SCN5A SEC24D SECISBP2 SEMA3D SEPTIN3 SERPINA9 SERPINB13 SERPINE2 SFRP4 SGCZ SI SIKE1 SIN3B SIPA1L1 SIX2 SLAMF8 SLC12A2 SLC12A9 SLC17A6 SLC18A1 SLC19A3 SLC1A5 SLC22A16 SLC24A1 SLC25A37 SLC26A5 SLC29A1 SLC35D2 SLC39A12 SLC39A4 SLC39A6 SLC44A1 SLC4A11 SLC67A2 SLC6A12 SLCO2A1 SLIT3 SMARCA4 SMC4 SMCO3 SMOC2 SMR3A SNTG1 SNX4 SOS2 SOX5 SPATA19 SPATA31A1 SPDL1 SPP1 SPRR2B SPTA1 SQSTM1 SRD5A1 ST18 STAB2 STK11IP STK32C STKLD1 STRA6 STX3 STX7 SUGCT SUPT16H SYCP1 SYNE1 SYNE3 SYNPO2 SYT10 SZT2 TAPBP TARS1 TAS2R20 TAS2R39 TBC1D9B TBX15 TCHH TDP1 TDRD5 TENM3 TENM4 TG TGM4 THRAP3 THSD7A THSD7B TINAG TK1 TLR4 TMEM132D TMEM200A TMPRSS11E TNN TNR TPO TRAF3IP3 TRIM10 TRIM2 TRIM49 TRMT61B TRNT1 TRPC3 TRPM2 TSPAN12 TTC21A TTF2 TTN TUBA3E TWNK TXLNB UBASH3B UBC UBE3B UBQLN3 UBXN10 UGT1A7 UGT3A1 ULK1 UNC13C USH2A USP1 USP20 USP24 VARS1 VGLL3 VN1R2 VPS11 VPS35 WAPL WARS1 WNK1 XIRP2 XPO5 YLPM1 YTHDC1 ZBBX ZBTB20 ZBTB32 ZC3H11D ZC3H4 ZCCHC14 ZDHHC11 ZFHX4 ZFP30 ZFPM2 ZNF18 ZNF274 ZNF318 ZNF382 ZNF462 ZNF518B ZNF559 ZNF780A ZNF875 ZSCAN31 ZSWIM4 ZXDB
Column: DataSheet4.xls-Figure4D-F-Hugo_Symbol; DataSheet4.xls-Figure4D-F-Gene; DataSheet4.xls-Figure4D-F-SYMBOL; DataSheet4.xls-Figure4D-F-HGNC_ID

Genes (11): ANXA1 AREG CXCL1 CXCL2 CXCL8 GRN IL1B MDK MIF PTN TGFA
Column: DataSheet6.xls-Figure6D-ligand

Genes (8): CXCR2 EGFR FPR1 IL1R2 NUCLEOLIN SDC1 SDC4 SORT1
Column: DataSheet6.xls-Figure6D-receptor

Genes (5): EGF GRN IL1A MIF PTN
Column: DataSheet6.xls-Figure6D-pathway_name

Genes (18): ANXA1 AREG C3 CCL13 CCL23 CCL3 CCL3L1 CCL5 GDF15 GRN HBEGF LGALS9 MDK RETN SCGB3A2 SPP1 TNF TNFSF13B
Column: DataSheet6.xls-Figure6E-ligand

Genes (19): C3AR1 CAP1 CCR1 CD44 EGFR FPR1 HAVCR2 LRP1 MARCO NUCLEOLIN PTPRC SDC1 SDC4 SORT1 TGFBR2 TLR4 TNFRSF17 TNFRSF1A TNFRSF1B
Column: DataSheet6.xls-Figure6E-receptor

Genes (7): CRYGC EGF GRN SCGB3A2 SPP1 TNF TNFSF13B
Column: DataSheet6.xls-Figure6E-pathway_name

Paper: PMC11347351
